Source: Rummagene, which extracts columns of genes from supplementary tables. Genes are given as human symbols even where the study used another organism, and not in the table's order.

Genes (5): KITLG GAPDH LIF POU5F1 FOXL2
Column: 13287_2019_Article_1315.nxml--Gene
Caption: 7500 real-time PCR system. The reaction conditions for gene amplification were 95 °C for **1**  Primer pairs of target genes in real time PCRGAPDHLIFGDF-9FOXL2OCT4SCF

Paper: PMC6775662
